Paper: PMC12775556
Gene lists read by software from the paper's tables and supplementary files (Rummagene). Names were converted to human gene symbols, whatever the organism studied; row order is not kept.

Column: JANE-95-65-s001.docx-2-Model_Name
Genes (7): CA1 CA2 CA3 CA4 CASQ1 CLSTN2 MYOZ3
